Paper: PMC9307580
Gene lists read by software from the paper's tables and supplementary files (Rummagene). Names were converted to human gene symbols, whatever the organism studied; row order is not kept.

Column: main.nxml--Gene
Caption: Wald test, 17 genes were primarily involved in further multivariate Cox proportional hazard model (**Table 1**)  Screened candidate genes associated with PRADHR (95 % CI)PKMYT1TK1TMEM97MAP2K6PLAGL1PDIA5NME2MAL2TMEM132ASLC12A8DBNDD1PYCR1CRISPLD2EPCAMFOXA1FAM107AC9orf152
Genes (17): TMEM132A, MAP2K6, PLAGL1, NME2, PKMYT1, FOXA1, PDIA5, EPCAM, CRISPLD2, TK1, C9orf152, PYCR1, TMEM97, DBNDD1, MAL2, FAM107A, SLC12A8
